Source: Rummagene, which extracts columns of genes from supplementary tables. Genes are given as human symbols even where the study used another organism, and not in the table's order.

Genes (2071): ABCB10, ABCC5, ABCE1, ABCG2, ABHD11, ABI2, ABITRAM, ABL1, ABL2, ABLIM1, ABTB2, ACAA2, ACACB, ACADM, ACBD6, ACER3, ACOX2, ACSS1, ACTR3B, ACVR1B, ADAMTS1, ADAR, ADAT1, ADCY3, ADCY5, ADD3, ADIPOR1, ADIPOR2, ADISSP, ADK, ADSS2, AFDN, AFF3, AFG2A, AFG3L2, AGBL5, AGO1, AGO3, AGPAT3, AGTPBP1, AIF1L, AJUBA, AK3, AK4, AK7, AKAP11, AKAP5, AKIRIN1, AKT1, ALDH1L2, ALDH7A1, AMD1, AMER1, AMMECR1L, AMZ1, AMZ2, ANAPC15, ANAPC7, ANG, ANKH, ANKIB1, ANKRD13C, ANKRD36C, ANKRD40, ANKRD46, ANKRD6, ANKS1B, ANOS1, ANXA6, ANXA7, AOPEP, AP1S2, AP2S1, AP3S1, APBB2, API5, APIP, APOL2, APTX, AR, AREG, ARF5, ARFIP2, ARHGAP21, ARHGAP26, ARHGAP29, ARHGAP32, ARHGAP35, ARHGAP5, ARHGAP8, ARHGEF2, ARHGEF26, ARIH2, ARL2BP, ARL4C, ARL5A, ARL5B, ARMC10, ARMC9, ARMCX2, ARPC2, ARPC5L, ARPP19, ARRB2, ARSJ, ASAP1, ASB8, ASNSD1, ASS1, ATAD5, ATE1, ATF2, ATF3, ATF4, ATG5, ATMIN, ATP11B, ATP6V0E2, ATP6V1C1, ATP6V1D, ATP6V1E2, ATP7B, ATP8A1, ATP8A2, ATP8B2, ATXN1L, ATXN7, AUNIP, AURKA, AUTS2, AXIN1, AZIN1, B3GALNT2, B4GALNT1, B4GALNT3, B4GALT1, B4GALT2, B4GALT5, BACE1, BACE2, BACH1, BAG1, BAG2, BAG5, BAMBI, BANK1, BAZ1B, BCCIP, BCKDK, BCL2, BCL2L13, BCL6, BCL7C, BDH1, BDKRB2, BDP1, BEND6, BHLHE40, BICRAL, BLMH, BLOC1S2, BLTP3A, BLTP3B, BLVRA, BMAL2, BMI1, BMPER, BMPR1A, BMPR1B, BMPR2, BRAF, BRCA2, BRD10, BRD3OS, BRD7, BRMS1L, BRWD1, BSPRY, BTBD3, BTBD6, BTF3L4, BYSL, C11orf24, C12orf75, C14orf132, C1orf21, C1orf216, C2orf68, C2orf69, C2orf72, C5orf24, C6orf120, C6orf62, C8orf33, C9orf78, CA12, CAAP1, CAB39L, CABCOCO1, CACNA1D, CACNB3, CACNG4, CACUL1, CACYBP, CADM1, CALM1, CAMK1D, CAMK2D, CAMK2G, CAMKK2, CAMKMT, CAMLG, CAMTA1, CAP2, CAPNS1, CAPRIN1, CAPZA2, CASP2, CASP3, CBL, CBR1, CBX1, CCAR1, CCDC6, CCDC69, CCDC86, CCDC88C, CCDC92, CCDC93, CCM2L, CCN1, CCN2, CCNA2, CCNB1IP1, CCNC, CCNF, CCNG1, CCNI, CCNJ, CCNY, CCSER2, CCT6A, CDC20, CDC25B, CDC26, CDC42BPA, CDC42SE1, CDC50B, CDC6, CDC73, CDCA5, CDCA7, CDK2AP1, CDK4, CDK5RAP1, CDK6, CDK8, CDS1, CDS2, CDV3, CDYL, CDYL2, CEBPG, CECR2, CENPL, CENPN, CENPO, CENPU, CENPV, CEP120, CEP128, CEP135, CEP15, CEP170, CEP20, CEP290, CEP55, CEP70, CEP83, CERCAM, CERK, CERS6, CFAP97, CHCHD3, CHCHD4, CHD1, CHD1L, CHD7, CHDH, CHKA, CHMP3, CHN1, CHPT1, CHRAC1, CHST11, CHST15, CHUK, CIAO1, CIBAR1, CIPC, CIZ1, CLDN1, CLEC3A, CLIC4, CLIP1, CLIP4, CLMN, CLNS1A, CLOCK, CLPTM1L, CLTCL1, CMC2, CMPK1, CMPK2, CMTM3, CNBP, CNOT4, CNOT6, CNOT7, CNOT9, CNPY2, CNST, COA1, COA7, COL27A1, COL5A1, COPRS, CORO1C, COX20, CPAP, CPNE2, CPSF6, CPSF7, CREB1, CREBL2, CRK, CRKL, CRTC3, CRYL1, CS, CSGALNACT2, CSMD3, CSNK1G3, CSNK2A1, CSNK2A2, CSPP1, CSRNP1, CSRNP2, CTDNEP1, CTDSP2, CTNNAL1, CTNNBL1, CTNND2, CTPS1, CTTNBP2, CUL1, CXADR, CXorf38, CYB5R4, CYBRD1, CYFIP2, CYREN, CYRIB, DAB2IP, DACH1, DAP, DBNDD1, DCAF10, DCAF12, DCAF13, DCAF17, DCAF4, DCAF6, DCDC2, DCLRE1B, DCP2, DCTD, DCUN1D3, DCUN1D4, DCUN1D5, DDAH1, DDHD1, DDHD2, DDIAS, DDX10, DDX20, DDX21, DDX28, DDX31, DDX60, DDX60L, DEDD, DEGS1, DEK, DENND10, DENND11, DENND1B, DENND5A, DENR, DEPDC1, DEPDC1B, DESI1, DESI2, DGKH, DHRS3, DHTKD1, DICER1, DIPK1A, DIXDC1, DKC1, DLC1, DMRTA1, DNAAF2, DNAAF9, DNAJA1, DNAJC10, DNAJC2, DNAJC21, DNAJC22, DNAJC27, DNAJC8, DNAJC9, DNTTIP2, DOCK5, DOCK8, DONSON, DOP1A, DPH1, DPH2, DR1, DRAM1, DROSHA, DSC2, DSTN, DTD2, DTNA, DTNB, DTX3L, DUSP1, DUSP12, DUSP3, DUSP5, DYM, DYNC2H1, DYNLL1, DYRK2, E2F3, E2F4, E2F6, ECI2, EDARADD, EDN1, EDRF1, EEF1A1, EEIG2, EFCAB13, EFCAB14, EGR1, EGR2, EGR3, EHF, EI24, EID3, EIF1AX, EIF2AK1, EIF2AK2, EIF2AK4, EIF2B1, EIF2S1, EIF2S2, EIF3L, EIF3M, EIF4B, EIF4EBP2, EIF4G2, EIF4H, EIF5, ELF5, ELK3, ELK4, ELOVL7, EMB, EMC8, EMG1, ENAH, ENSA, ENTPD5, ENTR1, EPAS1, EPB41, EPB41L4B, EPB41L5, EPC2, EPHX4, EPOP, EPS15, EPS8, ERAP1, ERC1, ERC2, ERGIC1, ESCO1, ESD, ESF1, ESPL1, ESRP1, ESYT2, ETF1, ETNK2, ETS2, ETV5, EXOC5, EXOSC2, EYA2, EYA4, F2RL1, F7, FAHD1, FAM107B, FAM120AOS, FAM133A, FAM133B, FAM149A, FAM169A, FAM171B, FAM177A1, FAM199X, FAM20B, FAM217B, FAM220A, FAM234B, FAM3C, FAM53C, FAM8A1, FAM91A1, FAR2, FASTKD4, FAT1, FBXO17, FBXO2, FBXO27, FBXO45, FBXO7, FBXW11, FBXW2, FECH, FEM1B, FEM1C, FERMT2, FEZ2, FGF12, FGFR1, FGFR1OP2, FGFR2, FHIP2A, FHL1, FHL2, FIGN, FKBP1A, FKTN, FLOT1, FLT3, FMNL3, FNIP2, FOS, FOSB, FOXA1, FOXM1, FOXN3, FRMD4A, FRS2, FSD1L, FSTL3, FTH1, FTL, FURIN, FUT9, FYN, FYTTD1, FZD3, GAB1, GAB2, GABBR1, GABBR2, GALNT1, GALNT11, GALNT14, GALNT16, GALNT6, GARS1, GATC, GBP1, GCA, GCC1, GCH1, GCLC, GCLM, GCNT2, GCOM1, GDAP1, GDAP2, GDE1, GDNF, GEM, GET1, GFOD1, GFOD2, GHR, GINS1, GINS2, GJB7, GLI3, GLO1, GLRX5, GLS, GLTP, GMEB1, GMFB, GMPR, GNA13, GNAI1, GNAS, GNAZ, GNB4, GNB5, GNG12, GNL1, GNL2, GNPNAT1, GNPTAB, GOT2, GPATCH4, GPBP1L1, GPCPD1, GPR137C, GPR157, GPR160, GPR161, GPR179, GPSM2, GPT2, GPX2, GPX3, GRB10, GRHL1, GRHL3, GRIK3, GRIP1, GRK3, GRPEL1, GRPEL2, GRSF1, GSE1, GSPT1, GSTCD, GSTM3, GSTM4, GTF2A1, GTF2E2, GTF2F2, GTF2H1, GTF3A, GTF3C4, GTF3C6, GTSE1, GUCD1, GZF1, H2AZ2, HAPSTR1, HDAC3, HDGF, HDGFL3, HDHD5, HEBP1, HECA, HECTD2, HEG1, HENMT1, HERC6, HES1, HEY1, HILPDA, HIPK1, HIPK2, HIPK3, HIVEP1, HIVEP2, HLA-DRB1, HMGA1, HMGB1, HMGN1, HMGN4, HMGN5, HNRNPA1, HNRNPDL, HNRNPR, HNRNPUL1, HOMER1, HOMER2, HOOK1, HOOK3, HRK, HS6ST2, HSDL1, HSPA13, ICA1L, ICE1, ICMT, IDH3B, IER2, IER5, IFI27, IFI6, IFIH1, IFIT1, IFIT3, IFIT5, IFITM3, IFT22, IFT52, IFT57, IGF2BP2, IGSF3, IKZF5, IL1R1, IL20RA, IL6R, IL6ST, ILK, ILRUN, IMMT, IMP4, IMPA2, IMPACT, IMPDH1, ING2, ING3, INO80D, INPP4A, INSIG2, INTS13, IPMK, IPPK, IQCB1, IRAK1, IRF1, IRF2BP2, IRF9, IRX3, IRX5, ISCA1, ISCU, ISG20L2, ITGB1BP1, ITGB5, ITGB6, ITM2C, ITPR1, ITPRIPL2, JADE1, JADE3, JAK1, JDP2, JOSD1, JPH1, JPT2, JUN, JUND, KANSL2, KANSL3, KATNAL1, KCMF1, KCNMA1, KCNMB4, KCNS3, KCTD15, KCTD20, KCTD3, KCTD6, KDM1A, KIAA0040, KIAA0232, KIAA1191, KIAA1210, KIAA1958, KICS2, KIF12, KIF13A, KIF18A, KIF1A, KIF1C, KIF20A, KIF3A, KIF3B, KIF3C, KIF5C, KITLG, KLF10, KLF11, KLF6, KLHDC2, KLHL15, KLHL23, KLHL5, KMT5A, KNOP1, KNSTRN, KPNA3, KRABD3, KRAS, KRT4, KRT80, KTN1, LACTB, LAMB1, LAPTM4B, LARGE1, LCOR, LCP1, LDAF1, LDLRAD3, LDLRAD4, LEF1, LGALS8, LGALSL, LHFPL5, LHX1, LHX4, LIFR, LIMCH1, LIMK1, LIMS1, LIN52, LIN54, LITAF, LRATD1, LRATD2, LRCH1, LRFN5, LRIG1, LRIG2, LRIG3, LRP1B, LRP2, LRP8, LRR1, LRRC1, LRRC42, LRRC58, LRRC8B, LRRC8D, LSM14A, LSM8, LTAP1, LTV1, LUC7L2, LXN, LY6E, LYAR, LYPLA1, LYRM4, LYSMD2, MACIR, MACROH2A1, MAF1, MAGI3, MAK16, MAL2, MALRD1, MAN1A2, MAP1B, MAP1LC3B, MAP3K2, MAP3K9, MAP4K5, MAPK10, MAPK6, MAPK9, MAPKAP1, MAPKAPK2, MAPKAPK5, MAPRE1, MARCKSL1, MARK1, MARK3, MARS1, MARVELD1, MAST2, MAVS, MBD4, MBD5, MBOAT2, MCC, MCCC2, MCFD2, MCL1, MCM3, MCUR1, MDGA1, MDM2, MDM4, MEA1, MEAF6, MED1, MED13L, MED21, MED22, MED28, MED9, MEGF9, MEST, MET, METAP2, METTL1, METTL15, METTL4, METTL8, METTL9, MEX3A, MFAP3L, MFF, MFHAS1, MFSD6, MGAT4A, MGME1, MICALL1, MID1, MIDEAS, MIER1, MIF4GD, MIMS2, MIOS, MIS18BP1, MITF, MKKS, MLF2, MLKL, MLLT10, MLLT3, MLLT6, MMD, MMS22L, MOAP1, MOB1A, MOCS1, MOCS2, MPHOSPH6, MPHOSPH8, MPP3, MPZL1, MREG, MRFAP1, MRGBP, MRPL15, MRPL19, MRPL45, MRPL57, MRPS10, MRPS15, MRPS26, MRPS5, MRS2, MSANTD3, MSI1, MSL1, MSL2, MSRB1, MT-ATP6, MT-CO1, MT-CO2, MT-CO3, MT-CYB, MT-ND1, MT-ND2, MT-ND4, MT-ND4L, MT-ND5, MT2A, MTARC1, MTCH1, MTDH, MTERF3, MTF1, MTFR1, MTHFD1L, MTHFD2, MTHFD2L, MTMR12, MTMR2, MTPN, MTRR, MTUS1, MX1, MXI1, MYB, MYBL1, MYBL2, MYC, MYEF2, MYO5A, MYORG, MYRIP, MYSM1, N4BP2L2, N4BP3, NAA16, NAA20, NAA25, NAA30, NAA50, NAB1, NABP2, NAMPT, NANP, NAP1L1, NAP1L4, NASP, NAT10, NAXE, NBN, NBPF14, NBPF26, NBPF8, NBPF9, NCAPG2, NCF2, NCK2, NCOA2, NCOA7, NCS1, NDRG3, NDST1, NDUFAF6, NEB, NEBL, NEDD1, NEK2, NEK3, NEK4, NEK6, NEK7, NENF, NETO2, NFAT5, NFATC3, NFIA, NFIB, NFS1, NFX1, NFYA, NFYB, NHP2, NIN, NINJ1, NIP7, NKAIN1, NKAPD1, NKX3-1, NLE1, NLN, NME4, NMT2, NOB1, NOC3L, NOL10, NOLC1, NOM1, NOP14, NOP16, NOP56, NOP58, NPIPB15, NPNT, NQO1, NQO2, NR2F6, NR3C1, NR4A1, NR4A2, NR4A3, NR5A2, NR6A1, NRAS, NRBP1, NRP1, NSD2, NSMAF, NSMF, NT5C3A, NT5C3B, NTAN1, NTAQ1, NUAK1, NUCLEOLIN, NUDT3, NUDT4, NUFIP1, NUP50, NUP58, NUP98, NXPE3, NXT1, OAS1, OAS2, OAS3, OASL, OAT, OBSCN, ODC1, OGFR, OGFRL1, OLA1, ONECUT1, ORAI2, ORC1, ORC6, OSBPL11, OSBPL1A, OSBPL6, OSBPL8, OSBPL9, OSER1, OSGIN2, OTUD4, OTUD7B, OTULIN, OTULINL, P2RX4, P2RY6, PA2G4, PABPC1, PABPC4, PADI2, PAICS, PAIP1, PAK1IP1, PALB2, PALLD, PAN3, PANK2, PANK3, PANX1, PAPOLA, PAQR3, PAQR4, PAQR5, PARD6B, PARP12, PARP14, PARP8, PARP9, PARPBP, PATL1, PAWR, PAXBP1, PAXIP1, PBDC1, PBX1, PCDH10, PCDH19, PCDHA1, PCDHA3, PCDHA4, PCDHA5, PCDHA9, PCGF3, PCGF5, PCGF6, PCMT1, PCNP, PCNX1, PDAP1, PDCD11, PDCD2, PDCD4, PDCL3, PDE10A, PDE4D, PDHX, PDIK1L, PDLIM1, PDLIM5, PDP1, PDS5A, PDS5B, PDSS1, PDZD8, PEA15, PEF1, PEG10, PEX26, PEX5, PFN2, PGAP1, PGM5, PHACTR2, PHAX, PHB2, PHC2, PHF10, PHF20L1, PHGDH, PHLPP2, PHTF1, PI4KB, PIAS2, PIP4K2B, PITPNB, PITPNC1, PITPNM2, PKIA, PKIB, PLAGL1, PLAGL2, PLCB1, PLCE1, PLCH1, PLEKHA8, PLEKHF2, PLEKHG1, PLEKHH1, PLEKHO1, PLEKHS1, PLIN2, PLOD2, PLS3, PLSCR1, PM20D2, PMP22, PNRC2, PODXL, PODXL2, POGK, POLDIP2, POLE3, POLL, POLR1B, POLR1D, POLR1E, POLR1F, POLR2D, POLR3F, POMK, POMP, POP1, POU2F1, PPA1, PPAT, PPIA, PPIL4, PPM1A, PPM1G, PPP1CC, PPP1R14B, PPP1R8, PPP1R9A, PPP2R2C, PPP2R2D, PPP2R5E, PPP3CA, PPP4R1, PPP4R4, PPT1, PPTC7, PRCP, PRDM15, PRDM4, PRDX1, PREB, PRELID1, PRELID3B, PRICKLE2, PRKAB2, PRKACB, PRKAG2, PRKAR2B, PRKCH, PRKD3, PRLR, PRMT2, PRMT6, PROSER1, PRP4K, PRPF38A, PRPF38B, PRR3, PRRG4, PRTG, PRUNE1, PRXL2A, PRXL2C, PSME1, PSMG1, PSPC1, PTAR1, PTBP2, PTBP3, PTDSS1, PTEN, PTGER2, PTGER3, PTGES2, PTK7, PTMS, PTP4A2, PTPA, PTPN11, PTPN13, PTPN2, PTPN4, PTPN9, PTPRA, PTRH2, PUM3, PURA, PURB, PUS7, PWP1, PWWP3B, PYGL, PYGO1, QKI, QSER1, QTRT2, R3HDM1, R3HDM2, RAB11FIP2, RAB11FIP3, RAB15, RAB22A, RAB30, RAB32, RAB33B, RAB3IP, RAB4A, RAB7A, RAB8B, RABGGTB, RAC1, RAD23B, RAD51AP1, RAF1, RAI14, RALA, RALBP1, RALGPS2, RANBP9, RAP2A, RAP2C, RAPGEF1, RAPH1, RASEF, RASSF3, RASSF8, RAVER2, RBAK, RBBP8, RBBP9, RBFA, RBM17, RBM19, RBM25, RBM28, RBM39, RBMS2, RC3H1, RC3H2, RCAN1, RCAN3, RCC1, RCHY1, RCN1, REC8, REEP1, REEP3, REL, REPIN1, RETREG1, RETREG2, REV3L, RFC1, RFC2, RFC3, RFK, RFLNB, RFWD3, RFX7, RGL3, RGS16, RGS17, RGS19, RHEB, RHNO1, RHOB, RHOQ, RHOT1, RHOU, RIC1, RIDA, RIGI, RILPL2, RIMKLB, RIMOC1, RIMS4, RIOX1, RIPK2, RIPK4, RMND5B, RNASEH1, RNASEH2B, RND3, RNF10, RNF11, RNF114, RNF138, RNF139, RNF141, RNF144A, RNF152, RNF157, RNF168, RNF187, RNF19A, RNF2, RNF220, RNF24, RNF4, RNF41, RNF6, RNPS1, RPAP3, RPF2, RPIA, RPL11, RPL12, RPL14, RPL21, RPL22L1, RPL27A, RPL28, RPL3, RPL36A, RPL41, RPL5, RPL7, RPL7L1, RPLP0, RPP40, RPRD1A, RPS2, RPS23, RPS27, RPS3, RPS3A, RPS4X, RPS6, RPS6KB1, RPS6KC1, RPUSD4, RRAGC, RRAGD, RRAS2, RRP12, RRP15, RRP1B, RRP36, RSBN1, RSL1D1, RSL24D1, RSRC2, RTKN, RUFY3, RWDD1, RYK, SAMD4A, SAMD8, SAMD9, SAV1, SAYSD1, SBDS, SCML1, SCML2, SDC2, SEC14L1, SEC14L2, SEC22C, SEH1L, SELENON, SENP1, SENP2, SENP6, SEPHS1, SEPTIN10, SEPTIN11, SEPTIN6, SERBP1, SERPINB6, SERTAD2, SERTAD4, SET, SETBP1, SETD3, SETD7, SF3A3, SFMBT2, SGCE, SGK3, SGO1, SGPP1, SH3BGRL, SH3BP4, SH3D19, SH3TC1, SH3YL1, SHFL, SHISA9, SHLD2, SHMT2, SHOC2, SHTN1, SIAH2, SIDT1, SIKE1, SINHCAF, SIPA1L1, SIX4, SKA2, SKA3, SKP2, SLAIN1, SLAIN2, SLC11A2, SLC16A1, SLC16A6, SLC19A2, SLC1A1, SLC1A4, SLC22A4, SLC22A5, SLC25A1, SLC25A13, SLC25A15, SLC25A16, SLC25A23, SLC25A25, SLC25A30, SLC25A33, SLC25A36, SLC25A39, SLC25A4, SLC25A43, SLC25A44, SLC25A51, SLC30A9, SLC31A2, SLC35A3, SLC35A4, SLC36A4, SLC39A8, SLC39A9, SLC3A2, SLC41A2, SLC4A8, SLC5A6, SLC60A2, SLC6A9, SLC7A1, SLC7A11, SLC7A5, SLC7A6, SLIT1, SLK, SMAD2, SMAD5, SMAD7, SMAGP, SMARCD1, SMC3, SMC5, SMG7, SMIM10L1, SMIM12, SMIM13, SMIM15, SMKR1, SMTNL2, SMYD2, SMYD3, SMYD5, SNCAIP, SNN, SNRNP25, SNRNP48, SNTB2, SNX12, SNX24, SNX25, SNX3, SNX5, SNX7, SOBP, SOCS3, SOCS4, SOCS5, SOCS6, SOD2, SORL1, SOWAHC, SP110, SP3, SPATA17, SPATS2, SPATS2L, SPDL1, SPG21, SPIN1, SPIRE1, SPMIP5, SPOPL, SPRED2, SPRING1, SPRY1, SPRY4, SPRYD4, SQLE, SRD5A1, SRF, SRI, SRM, SRP72, SRPK1, SRR, SRRD, SRSF10, SRSF11, SRSF3, SRSF9, SSH1, SSR2, SSRP1, SSX2IP, ST3GAL1, ST7, STAMBP, STARD7, STAT1, STAU1, STAU2, STIL, STK17A, STK17B, STK35, STK4, STK40, STMN1, STMP1, STN1, STON1, STON2, STRADB, STRN, STUB1, STX17, STX18, STX3, STX6, STXBP1, STYX, SUMO1, SUMO3, SUPT20H, SUV39H2, SVEP1, SVIP, SYCP2, SYK, SYNCRIP, SYNE3, SYNPO2, SYT12, SYT17, TAB2, TAB3, TACC1, TACO1, TADA3, TAF11, TAF1D, TAF4B, TAF5L, TAOK1, TAP1, TAP2, TAPT1, TARS1, TBC1D1, TBC1D13, TBC1D14, TBC1D20, TBC1D30, TBC1D8, TBL1X, TCEA1, TCERG1, TCF7L2, TCFL5, TCTA, TDP1, TDRD1, TDRD5, TEAD1, TEAD4, TENT4A, TENT5A, TET1, TEX261, TFAM, TFAP2C, TFE3, TGFBR1, TGFBR3, TGFBRAP1, TGIF2, TGS1, THAP11, THAP12, THAP4, THOC7, THRA, TIAM1, TIMCC, TIMM9, TIMP3, TLCD3A, TLK1, TMCC1, TMED2, TMED8, TMEM106C, TMEM109, TMEM123, TMEM167B, TMEM170A, TMEM170B, TMEM183A, TMEM192, TMEM203, TMEM229B, TMEM237, TMEM263, TMEM268, TMEM64, TMEM65, TMEM94, TMPRSS13, TMPRSS2, TMPRSS3, TMT1A, TMX4, TNFRSF10A, TNFRSF12A, TNIK, TNPO3, TNS3, TOMM34, TOMM40L, TOP6BL, TOPORS, TOR1AIP2, TOR3A, TPD52, TPD52L1, TPGS2, TPI1, TPM1, TPM3, TPM4, TPT1, TPX2, TRA2B, TRAF5, TRAF7, TRAPPC10, TRAPPC3, TRDMT1, TRIAP1, TRIB1, TRIM14, TRIM2, TRIM27, TRIM33, TRIM36, TRIM37, TRIM44, TRIM71, TRIP13, TRMT6, TRPC1, TRPM7, TRPS1, TRUB2, TSC22D1, TSEN15, TSEN2, TSPAN17, TSPAN33, TTC17, TTC3, TTC39A, TTC39C, TTC7B, TTC9, TTF2, TTL, TTLL4, TTPAL, TUBA1A, TUBA1B, TUBB, TUBB6, TUFT1, TUG1, TUSC1, TWSG1, TXNL4A, TXNRD1, TXNRD3, TYRO3, TYW2, TYW3, UAP1, UBAC1, UBAP1, UBAP2, UBE2D2, UBE2D3, UBE2D4, UBE2E1, UBE2G2, UBE2J1, UBE2K, UBE2L6, UBE2Q1, UBE2Q2, UBE2QL1, UBE3C, UBE3D, UBL3, UBN2, UBOX5, UBQLN4, UBTD2, UBXN2A, UBXN2B, UBXN7, UCK2, UFM1, UFSP2, UHMK1, UHRF2, UNC119B, UNG, URB2, URI1, UROS, USB1, USF3, USP1, USP10, USP12, USP18, USP27X, USP28, USP3, USP31, USP32, USP38, USP39, USP45, USP46, USP53, UST, UTP20, UTP23, UTP4, VEGFA, VEGFB, VEZT, VIM, VMA21, VMP1, VOPP1, VPS26B, VPS54, VRK1, VTI1B, WAC, WARS1, WARS2, WASF1, WASF3, WASHC2A, WBP1L, WBP4, WDFY1, WDFY2, WDR1, WDR26, WDR3, WDR43, WDR45B, WDR72, WDR77, WDTC1, WEE1, WIPF1, WNK1, WSB2, WWC2, WWC3, WWOX, WWP1, XAF1, XBP1, XPO4, XPO6, XPOT, YAP1, YARS1, YBX1, YBX3, YES1, YKT6, YRDC, YTHDF3, YWHAH, YWHAQ, YY1, ZBED3, ZBTB10, ZBTB2, ZBTB21, ZBTB24, ZBTB35, ZBTB37, ZBTB39, ZBTB44, ZC3H13, ZC3H15, ZC3H8, ZC3HAV1L, ZCCHC10, ZCCHC17, ZCRB1, ZDHHC16, ZDHHC18, ZDHHC20, ZDHHC3, ZFAND3, ZFP1, ZFP36L1, ZFP36L2, ZFP37, ZFP90, ZFP91, ZFR, ZHX3, ZMYM2, ZMYM5, ZMYND11, ZMYND8, ZNF100, ZNF107, ZNF121, ZNF124, ZNF134, ZNF138, ZNF140, ZNF141, ZNF146, ZNF195, ZNF200, ZNF239, ZNF26, ZNF273, ZNF286A, ZNF300, ZNF304, ZNF320, ZNF326, ZNF329, ZNF331, ZNF354A, ZNF354C, ZNF385A, ZNF398, ZNF418, ZNF43, ZNF431, ZNF436, ZNF44, ZNF440, ZNF441, ZNF451, ZNF460, ZNF462, ZNF468, ZNF483, ZNF485, ZNF486, ZNF492, ZNF496, ZNF543, ZNF551, ZNF552, ZNF555, ZNF557, ZNF561, ZNF562, ZNF57, ZNF578, ZNF607, ZNF614, ZNF615, ZNF618, ZNF639, ZNF652, ZNF664, ZNF675, ZNF678, ZNF680, ZNF681, ZNF689, ZNF704, ZNF711, ZNF714, ZNF716, ZNF726, ZNF727, ZNF730, ZNF736, ZNF746, ZNF77, ZNF772, ZNF777, ZNF778, ZNF783, ZNF786, ZNF793, ZNF800, ZNF805, ZNF823, ZNF827, ZNF829, ZNF85, ZNF850, ZNF875, ZNF883, ZNF888, ZNF891, ZNF98, ZNFX1, ZNG1A, ZNG1B, ZNG1E, ZNG1F, ZRANB1, ZYG11A, ZYG11B, ZYX, ZZZ3
Column: 41419_2025_7423_MOESM2_ESM.xlsx-Total_enriched-Gene

Paper: PMC11807188 (part 1 of 4)
